Paper: PMC12627794
Source: Rummagene, which extracts columns of genes from supplementary tables. Genes are given as human symbols even where the study used another organism, and not in the table's order.

Column: 41597_2025_Article_6100.nxml-Table_2-Source_2
Genes (5): RPS13, RPS18, RPS17, RPS16, RPS15

Column: 41597_2025_Article_6100.nxml-Table_2-Source_3
Genes (6): RPS20, RPS21, RPS24, RPS18, RPS19, RPS23

Column: 41597_2025_Article_6100.nxml-Table_2-Source_4
Genes (7): RPS27, FAU, HTR1E, RPS25, RPS28, RPS26, RPS29

Column: 41597_2025_Article_6100.nxml-Table_4-Optode_1
Genes (14): FAU, RPS18, HTR1E, RPS25, RPS23, RPS20, RPS26, RPS28, RPS24, RPS21, RPS27, RPS17, RPS29, RPS19
